Paper: PMC4005276
Gene lists read by software from the paper's tables and supplementary files (Rummagene). Names were converted to human gene symbols, whatever the organism studied; row order is not kept.

Column: v1.xml-Table_1-Gene_name
Genes (10): SRA1, FASN, CD36, ACSL5, SCD, FABP5, ABCA1, ACACA, HMGCR, SREBF1
